Paper: PMC8569594
Gene lists read by software from the paper's tables and supplementary files (Rummagene). Names were converted to human gene symbols, whatever the organism studied; row order is not kept.

Column: mmc1.docx-1-Gene
Caption: Supplemental Fig. S1–S3and Tables S1, S2, S4, and S5
Genes (5): ABCA12, ABCA3, ABCB1, ABCB10, ABCB4
